Paper: PMC8152670
Source: Rummagene, which extracts columns of genes from supplementary tables. Genes are given as human symbols even where the study used another organism, and not in the table's order.

Column: v1.xml-Table_2-Fun-Factor
Genes (7): PC TGM1 MB BCS1L TF OCA2 TH

Column: v1.xml-Table_4-Fun-Factord
Genes (6): TGM1 BCS1L MB TF PC TH

Column: v1.xml-Table_5-Fun-Factord
Genes (6): OCA2 TGM1 TH MB PC TF
